Paper: PMC13780174
Gene lists read by software from the paper's tables and supplementary files (Rummagene). Names were converted to human gene symbols, whatever the organism studied; row order is not kept.

Column: 42523_2026_625_MOESM1_ESM.xlsx-OTC_uninf_vs_DMSO_uninf-Unnamed_7
Genes (32): ANK1, APOO, BAD, CDR2, CEBPD, CEBPE, CENPQ, CRIP2, CRTAP, DACT2, DDIT4, DHX57, FGF23, FKBP5, FREM2, G6PD, GMFG, HMGA2, IFI27, IFIT1, LYST, MMP17, MX1, MYH9, NPY2R, PRR5, PSD3, RHOG, RIPK3, TTC23, VDAC2, ZAN

Column: 42523_2026_625_MOESM2_ESM.xlsx-DMSO_VHSV_vs_DMSO_uninf-Unnamed_7
Genes (471): ABCG2, ABHD3, ACOT2, ACSF2, ACTC1, ADAM8, ADAR, ADCY1, ADK, AGRN, AGXT2, AHSG, AIF1L, AKT1, ALDH7A1, AMBP, AMPD2, ANKK1, ANLN, ANXA6, APOA1, APOA4, APOB, APOH, APOL3, APOM, APTX, AQP7, AREL1, ARF1, ARL4C, ARLN, ASAH2, ASAP3, ASB13, ASCC3, ASPM, ATG2A, ATP5ME, ATP5PD, ATRN, BAAT, BANF1, BATF3, BAX, BBX, BCO2, BEST4, BHMT, BID, BMI1, BORA, BTD, BUB1, C1orf116, CADM4, CALU, CASP7, CASZ1, CATIP, CBR4, CCL20, CCL25, CCL4, CCL8, CCN1, CCNA2, CCND2, CD209, CD46, CD48, CD9, CDC25B, CDC42EP1, CDK6, CDON, CENPF, CENPI, CENPK, CENPQ, CEP55, CERS5, CETP, CFHR1, CFLAR, CGAS, CHTF8, CHUK, CIPC, CISH, CKAP2, CLDN1, CLGN, CMTR1, CNDP2, CNFN, CNNM4, CNTLN, COX7B, COX7C, CPT1A, CRBN, CRIP1, CRIP2, CRLF1, CRYL1, CRYM, CSPG4, CXCL12, CXCL9, CYCS, CYLD, DACT1, DBNL, DCK, DDIT3, DDX6, DECR2, DGKB, DHRS4, DHX57, DHX58, DKK3, DMBT1, DMD, DPYD, DPYS, DSCAM, DTX1, DTX3, DTX3L, EBF1, EBP, ECH1, ECT2, EFEMP1, EGLN1, EGR1, ELOVL6, EME1, EMP2, ERAP1, ERAP2, EREG, ERO1A, ERVMER34-1, EVPL, EXO1, EXOC6, FABP1, FABP9, FBXO5, FBXO7, FCRLB, FETUB, FGL2, FKBP5, FMO5, FOLR2, FOS, FOXK2, FOXN2, FOXP4, FZD5, GAA, GATM, GDF15, GDF9, GHR, GJB1, GLIPR2, GMPR, GNA13, GNAO1, GNB1, GNPTAB, GNS, GPA33, GPR4, GPR45, GPR84, GPX1, GPX3, GRHPR, GRIK2, GSTZ1, GYS2, HABP2, HACL1, HADHB, HBA1, HBEGF, HCAR2, HDAC5, HERC4, HERC6, HMGA2, HMMR, HOGA1, HPD, HPS5, HSD17B8, HSDL2, HSF4, HSPA9, HTN1, ICAM4, IFI27, IFIH1, IFIT1, IFT80, IFT88, IGF2R, IL1R2, INSR, IRF1, IRF3, IRF4, IRF8, ITIH2, ITIH3, ITPKC, ITSN2, IVD, JADE2, JUN, JUNB, KCNK5, KCTD6, KDF1, KIAA1217, KIF19, KIF23, KIF4A, KLC1, KLF4, KLKB1, KMO, KNG1, KNL1, LBP, LDAH, LEAP2, LHX9, LIFR, LMNA, LMO2, LPIN2, LRCH1, LSM5, MAG, MARF1, MASP1, MCAM, MCCC2, MED13, MEFV, MFAP4, MFN1, MGARP, MGP, MGST3, MINK1, MIOX, MKNK1, MMRN2, MNT, MORC3, MPHOSPH9, MPP7, MPZL2, MRC1, MSMB, MTARC1, MTMR4, MTSS1, MUC19, MUS81, MX1, MXD3, MXD4, MYADM, MYCBP, MYO5A, MYO9A, N4BP1, NAMPT, NCOA1, NDC1, NFIX, NLRC5, NMI, NOD2, NPR1, NR3C1, NR3C2, NSD2, NUF2, NUPR1, NXPE3, OSBP2, OTC, OTUB2, OXLD1, P2RY1, P2RY4, P3H4, P4HB, PAIP1, PALMD, PANX1, PARD3B, PARP9, PASK, PATL2, PBK, PCDH7, PCSK6, PEBP4, PECR, PHB2, PHEX, PHF6, PHPT1, PHYH, PIAS1, PIGR, PIK3R2, PIMREG, PIN4, PKP3, PLA2R1, PLAC8, PLCH1, PLEK2, PLIN2, PLK1, PLPP1, PLPP7, PMF1, PML, POLG2, PPBP, PPM1B, PPM1H, PRODH2, PROX1, PROZ, PRR5, PRRG4, PSD2, PSMF1, PSRC1, PTPRD, PTPRH, PTPRO, PVR, PXMP4, PYGM, RAB29, RAB3A, RBCK1, RBL2, RBMS1, REXO5, RFX3, RGCC, RND3, RNF31, RNGTT, RNLS, ROBO1, RRM1, RTKN2, RTN3, RTP3, RUNDC1, S100A6, S100P, SACS, SAMD9, SASH3, SASS6, SCO2, SCP2, SCRN3, SDK1, SERP1, SERPINA1, SERPINF2, SHBG, SIAE, SLBP, SLC51A, SLC51B, SLF1, SMC1B, SMC2, SMIM1, SMYD4, SNX17, SNX19, SNX27, SOCS1, SOS2, SPP2, STAT1, STAT3, STING1, STRBP, SWI5, SYN3, SYNE3, SYPL1, SYT4, SYT6, TAF1C, TANK, TAP1, TAP2, TAPBP, TC2N, TEC, TENT2, TENT4B, TFRC, TGM2, THEM4, THRB, TIMP2, TLE4, TLR5, TLR7, TNIP2, TOMM40, TOP2A, TOX, TPGS2, TRDN, TRMO, TSKU, TSPO, TTC12, TTC36, TTF2, TTYH2, UAP1, UBA1, UBE2D2, UBE2Z, UBP1, UBR3, UBR4, UCKL1, UFC1, UMAD1, UPB1, UPP2, UQCC2, UQCR10, VCAM1, VDAC2, VWA7, WBP1L, WIPI1, WNT2B, XAF1, XPR1, XRN1, ZHX3, ZP3

Column: 42523_2026_625_MOESM2_ESM.xlsx-OTC_VHSV_vs_OTC_uninf-Unnamed_7
Genes (469): AAAS, ABCA1, ABCA2, ABCC4, ABHD3, ACAA1, ACADL, ACSF2, ACTC1, ACTN1, ADAM8, ADAR, ADCY1, AEBP2, AIF1L, AIFM3, AKT1, AMER2, ANK3, ANKK1, ANLN, APOA4, APOB, APOL3, AQP7, AQP8, AREL1, ARL4C, ARL6IP5, ARMC1, ASB13, ASCC3, ASPM, ASTN2, ATAD2, ATAD5, ATF3, AURKB, AVIL, BAAT, BACE1, BANF1, BATF3, BAX, BCL3, BCO1, BCO2, BCR, BEST4, BHMT, BID, BORA, BUB1, BUB1B, BUB3, CADM4, CALD1, CASP7, CASP8, CATIP, CCL25, CCL4, CCL8, CCNA2, CCNB3, CCND1, CCND2, CCNE2, CCNF, CD209, CD83, CD9, CDC25B, CDC45, CDCA2, CDK15, CDKN3, CDR2, CENPA, CENPF, CENPI, CENPK, CENPL, CENPM, CENPQ, CENPT, CENPU, CENPW, CENPX, CEP55, CERS5, CETP, CFB, CFLAR, CGAS, CHKA, CHUK, CISH, CKS1B, CLCN5, CLSPN, CNTLN, COQ8B, COX6A1, CPT1A, CRACD, CRBN, CRTAP, CRYAA, CRYL1, CSE1L, CTC1, CXCL12, CXCL8, CXCL9, CYLD, DAO, DBF4B, DBNL, DCK, DCPS, DDX6, DEK, DHFR, DHRS4, DHX58, DIP2C, DKK3, DRC2, DSCC1, DTX3, DTX3L, E2F4, E2F7, E2F8, EBF1, ECT2, EFR3B, EMP2, ENOX1, ENPP1, EPPK1, ERAP1, ESCO2, ESPL1, EXO1, EZH2, FABP1, FABP6, FABP9, FAM3C, FANCI, FBLN2, FBXO5, FBXO7, FCGBP, FCRLB, FEN1, FGL2, FKBP5, FKBP9, FLNC, FOSL2, FOXK2, FOXM1, FOXN2, FREM1, FRZB, FZR1, G2E3, GATM, GDPD5, GGT5, GLIPR2, GLP2R, GMPR, GNB1, GNMT, GNPAT, GNPTAB, GNS, GPA33, GPR4, GPR84, GREM2, GRIA3, GSTZ1, GSX1, H2AZ2, HACL1, HAUS1, HAUS2, HAUS7, HERC4, HERC6, HFM1, HMGA2, HMMR, HOGA1, HSF4, HSPA8, HSPG2, IFI27, IFIT1, IFT88, IGFBP5, IGSF5, IL1R2, IL6R, ILDR1, IMPA1, IPO9, IRF1, IRF3, IRF4, IRF7, IRF8, JAK1, JAK2, KALRN, KCNC1, KCNH2, KCNH7, KCNK5, KCTD6, KDM6B, KIF11, KIF14, KIF22, KIF23, KIF2C, KIF4A, KNL1, KNTC1, LAMB1, LBP, LBR, LHX9, LMO2, LMOD1, LPAR6, LPIN2, MAFB, MARF1, MAST1, MASTL, MCAM, MCF2L, MCM7, MCM9, MCPH1, MEFV, MELK, MGARP, MGP, MIS12, MISP, MNT, MORC3, MPDZ, MRC2, MSMB, MTMR4, MUC5B, MX1, MXD3, MXD4, MYADM, MYCBP, MYH11, MYO10, MYO9B, MYOM1, N4BP1, NAAA, NAMPT, NCF1, NCKAP1L, NDC1, NDC80, NEIL3, NEMP1, NENF, NFIL3, NFKBIE, NINL, NLRC5, NMI, NSD2, NSL1, NUF2, NUMA1, NUSAP1, OSBP2, OTUB2, P2RX4, P2RY1, P2RY4, P4HB, PABPC4, PAIP1, PANX1, PARM1, PARP9, PARPBP, PASK, PATL2, PBK, PCLAF, PCNA, PDE6C, PDIA2, PDK2, PEBP4, PEX1, PGGHG, PGM1, PGM5, PHB2, PHF6, PHTF2, PIM3, PIMREG, PIN4, PKN2, PLA2R1, PLAC8, PLCD4, PLD3, PLIN2, PLK3, PLK4, PLPP2, PMF1, PML, POC1A, PON2, PPBP, PRC1, PRLR, PROS1, PRRG4, PSME1, PSME2, PSMF1, PSRC1, PTAFR, PTK2, PTPRB, PTPRD, RAB17, RAB3A, RAD54L2, RADX, RBBP4, RBCK1, RBL2, RBMS1, RDM1, RGCC, RNF26, RPGRIP1L, RRM1, RSBN1, RTKN2, RTP3, RTTN, RUNDC1, RUSC2, RYR2, S100A6, S100P, SACS, SAMD9, SASS6, SCO2, SCRN3, SERPINE1, SGO1, SLBP, SLC18A1, SLC52A3, SMC2, SMC4, SMIM1, SMYD4, SNX14, SNX20, SOCS1, SOCS2, SPC24, SPC25, SPRTN, ST7, STAT1, STAT3, STING1, STMN1, STRBP, STS, STYX, SUMF1, SUN1, SWI5, SYN3, SYPL1, SYT6, SYTL2, TACC3, TANK, TAP1, TAP2, TAPBP, TDRD9, TENT2, TENT4B, TFEB, THEM4, TIMP2, TIPIN, TLCD2, TLR3, TLR5, TMC7, TONSL, TOP2A, TPD52, TPGS2, TPM1, TRAF2, TRAIP, TRAK1, TRDN, TRIB2, TRIM2, TRIP10, TRMO, TSKU, TTF2, TTK, UBA1, UBE2D2, UBE2S, UBE2Z, UBP1, UBR3, UBR4, UCKL1, UMAD1, UNC79, VCAM1, VDAC2, VRK1, VSX2, WBP1L, WBP4, WDR17, WDR47, WNK4, XAF1, XKR8, XPO1, XRRA1, ZAN, ZG16, ZHX3, ZNF3, ZNF45, ZP3
